Gene lists read by software from the paper's tables and supplementary files (Rummagene). Names were converted to human gene symbols, whatever the organism studied; row order is not kept.

Genes (5): CYP24A1, CYP2R1, DHCR7, GC, PDE3B
Column: IJC-143-1029-s002.docx-1-Supplementary_table_2_25-Hydroxyvitamin_D_genetic_variant_details_3
Caption: Supplementary Table 1: UK Biobank participant summaries  Click here for additional data file

Paper: PMC6099266
